Paper: PMC9354788
Source: Rummagene, which extracts columns of genes from supplementary tables. Genes are given as human symbols even where the study used another organism, and not in the table's order.

Column: fimmu-13-898561.nxml--Patients
Genes (5): HLA-B, HLA-C, HLA-DPB1, HLA-DQB1, HLA-DRB1
